Source: Rummagene, which extracts columns of genes from supplementary tables. Genes are given as human symbols even where the study used another organism, and not in the table's order.

Genes (5): MMP2 VEGFA GAPDH MMP3 IL6
Column: medicina-59-01594.nxml--Genes
Caption: IL-6, TNF-α, NF-κB, and VEGF, were used from previously published papers, as exhibited in **Table 1**  PrimersIL-1βIL-6TNF-αNF-κBVEGFMMP-2MMP-3GAPDH

Paper: PMC10534300
